Gene lists read by software from the paper's tables and supplementary files (Rummagene). Names were converted to human gene symbols, whatever the organism studied; row order is not kept.

Genes (2087): A2M, A4GALT, AAR2, ABCA6, ABCB10, ABHD13, ABHD2, ABHD4, ABI3BP, ACAD11, ACADL, ACAN, ACCS, ACKR1, ACKR3, ACTA2, ACTB, ACTG1, ACTN1, ACTN4, ACTR10, ACTR3, ACVR1, ADAM9, ADAMTS1, ADAMTS10, ADAMTS15, ADAMTS2, ADAMTS4, ADAMTS7, ADAMTS8, ADAMTS9, ADAMTSL3, ADAP2, ADARB1, ADCY5, ADCY6, ADCY9, ADD1, ADGRE5, ADH1B, ADH5, ADI1, ADIRF, ADPRH, ADRA2C, AEBP1, AEBP2, AFAP1, AFF4, AGA, AHCTF1, AIDA, AIP, AKAP1, AKAP12, AKIP1, AKR1C1, AKT1, AKT3, ALCAM, ALDH1B1, ALG3, AMIGO2, AMOTL2, ANAPC16, ANGPT1, ANGPTL1, ANGPTL5, ANKH, ANKRD44, ANKRD50, ANKRD6, ANO1, ANO10, ANO6, ANTXR1, ANXA11, ANXA4, ANXA5, ANXA6, ANXA7, AOC3, AOPEP, AP1M1, AP2S1, AP3M1, AP3S1, APBB2, APLP2, AQP1, ARAP3, ARCN1, ARF1, ARF4, ARFGAP3, ARFIP1, ARGLU1, ARHGAP1, ARHGAP10, ARHGAP17, ARHGAP22, ARHGAP24, ARHGDIA, ARHGEF10L, ARHGEF17, ARHGEF2, ARHGEF25, ARHGEF26, ARHGEF39, ARHGEF7, ARID5A, ARID5B, ARL1, ARL13B, ARL2, ARL2BP, ARL5A, ARL6IP4, ARL6IP5, ARLN, ARMC10, ARMC2, ARNT, ARPC1A, ARPC1B, ARPC2, ARPC4, ARPC5, ARRDC2, ARSA, ARSB, ARSJ, ARSK, ART4, ARTN, ASAP2, ASB13, ASCC3, ASPN, ATF3, ATF4, ATF6, ATF7, ATG12, ATL3, ATOH8, ATOSB, ATP10A, ATP10D, ATP13A3, ATP1B3, ATP6V0E1, ATP8B1, ATP8B2, ATRAID, AVEN, AXL, B2M, B3GALNT2, B3GALT4, B3GNT2, B3GNT9, B4GALT4, BACE2, BAG2, BAMBI, BANF1, BATF3, BBX, BCAM, BCAP29, BCAR1, BCAS3, BCL2L1, BCL7B, BCL7C, BCL9L, BDH2, BET1L, BICC1, BLID, BLTP3B, BLZF1, BMI1, BMP1, BMP4, BMPR1A, BMPR2, BNIP2, BNIP3L, BPNT2, BRI3, BRK1, BRMS1L, BST1, BTBD19, BTBD7, BTN2A1, BZW1, C11orf24, C11orf58, C11orf96, C12orf57, C12orf75, C14orf180, C1QA, C1QB, C1QC, C1QTNF1, C1QTNF2, C1QTNF5, C1QTNF7, C1QTNF8, C1R, C1S, C1orf198, C1orf54, C2CD2, C2orf76, C3, C3AR1, C5orf24, C5orf46, C7, C8orf34, C8orf48, C8orf58, C8orf82, C8orf88, C9orf85, CAB39L, CABIN1, CACNA1C, CACNA2D4, CALCOCO1, CALCOCO2, CALCRL, CALD1, CALHM2, CALHM5, CALU, CAMK1, CAMK2G, CANX, CAP1, CAPN2, CAPNS1, CAPZA2, CAPZB, CARD19, CARMIL1, CASQ2, CATSPERB, CAV1, CAV2, CAVIN1, CAVIN3, CBX7, CBY1, CC2D2A, CC2D2B, CCDC102A, CCDC107, CCDC14, CCDC190, CCDC3, CCDC50, CCDC6, CCDC71L, CCDC8, CCDC80, CCDC81, CCDC90B, CCL19, CCL2, CCN1, CCN2, CCN3, CCN5, CCNDBP1, CCNI, CCNYL1, CCPG1, CCT8, CCZ1, CCZ1B, CD14, CD151, CD163, CD164, CD200, CD209, CD276, CD28, CD302, CD33, CD34, CD58, CD59, CD63, CD68, CD74, CD81, CD86, CD9, CD93, CDC14B, CDC26, CDC42BPA, CDC42EP1, CDC50A, CDC5L, CDC73, CDH11, CDH13, CDH19, CDH2, CDH6, CDIPT, CDK2AP2, CDK5RAP2, CDKN1A, CDKN2C, CDR2, CDS2, CEBPD, CEP104, CEP120, CEP57L1, CEP89, CER1, CFAP97, CFD, CFH, CFL1, CGGBP1, CHLSN, CHML, CHMP2B, CHMP3, CHMP4A, CHPF, CHPF2, CHRAC1, CHST12, CHST14, CHST3, CHSY1, CHSY3, CHURC1, CKAP4, CLEC10A, CLEC18A, CLEC3A, CLEC5A, CLIC1, CLIC4, CLN5, CLPTM1L, CLU, CMKLR1, CMPK1, CMTM3, CNIH1, CNIH4, CNN1, CNN2, CNN3, CNNM2, CNOT12, CNPY2, CNPY4, CNTN4, COBLL1, COL10A1, COL14A1, COL15A1, COL16A1, COL18A1, COL1A1, COL1A2, COL21A1, COL3A1, COL4A1, COL4A2, COL4A3, COL4A4, COL5A1, COL5A2, COL6A1, COL6A2, COL8A1, COL8A2, COLEC12, COLGALT1, COMMD1, COMMD6, COMMD7, COMMD8, COMP, COPZ2, COQ10B, CORO1B, CORO1C, COXFA4L2, CPED1, CPNE3, CPQ, CPT1A, CPXM2, CREB3, CREB3L2, CREBZF, CREG1, CRIM1, CRIP1, CRIP2, CRISPLD1, CRK, CRLF1, CRTAC1, CRTAP, CRTC3, CRYBB1, CRYZL1, CSDC2, CSF1, CSF1R, CSGALNACT2, CSPG4, CSRP1, CSRP2, CTBP2, CTBS, CTDSP1, CTDSP2, CTDSPL, CTF1, CTIF, CTNNA1, CTNNB1, CTPS1, CTSD, CTSF, CTSO, CTSZ, CTTN, CTTNBP2NL, CUX1, CX3CL1, CXCL12, CYB5R3, CYBRD1, CYP20A1, CYP2U1, CYP4X1, CYTH3, CYTL1, CZIB, DAAM1, DACT1, DACT3, DAD1, DAP, DAPK3, DAZAP2, DCLRE1B, DCN, DCTN6, DCUN1D3, DCUN1D4, DDAH2, DDR2, DDX5, DDX50, DEDD, DENND3, DEPP1, DESI2, DGKH, DGUOK, DHX35, DIMT1, DIPK2A, DIXDC1, DKK3, DLC1, DLGAP4, DMPK, DMWD, DNAAF5, DNAJB14, DNAJB4, DNAJB6, DNAJB9, DNAJC10, DNAJC13, DNAJC3, DNASE2, DNLZ, DOK4, DORIP1, DPH3, DPY19L2, DPYD, DPYSL3, DSEL, DSPP, DSTN, DUSP1, DUSP12, DUSP19, DUSP3, DUSP6, DUXA, DYNC1I2, DYNLT1, DZIP1L, E2F3, EBF1, ECE1, ECM2, ECRG4, ECSCR, EDEM2, EDEM3, EDIL3, EDNRA, EEA1, EEF1AKMT3, EFCAB14, EFEMP1, EFEMP2, EFHD1, EGR1, EHBP1L1, EHD1, EHD2, EHD3, EID1, EIF2B1, EIF4G2, EIF5A2, ELF2, ELK3, ELL2, ELMOD2, ELN, EMC10, EMILIN1, EML3, EML4, EMP3, ENAH, ENDOD1, ENG, ENPP4, ENPP5, ENTPD1, EOGT, EPAS1, EPDR1, EPHA3, EPS8, ERC1, ERCC6, ERG, ERGIC2, ERLEC1, ERP44, ESAM, ESD, ESYT1, ESYT2, ETAA1, ETV6, EVA1B, EVA1C, EVC, EVC2, EVI5, EXT1, EXT2, F10, F13A1, F2R, FAAP20, FADS3, FAIM, FAM110D, FAM114A1, FAM114A2, FAM117A, FAM120AOS, FAM13B, FAM177A1, FAM180A, FAM185A, FAM20B, FAM20C, FAM241A, FAM32A, FAM89B, FAP, FAS, FAT3, FAT4, FAXDC2, FBH1, FBLIM1, FBLN1, FBLN2, FBLN5, FBLN7, FBN1, FBXL12, FBXL2, FBXL22, FBXL3, FBXL7, FBXO42, FBXO8, FBXW2, FBXW5, FCF1, FCGR1A, FCGR2B, FCHO2, FCHSD1, FCHSD2, FEM1B, FER, FERMT2, FGD5, FGF14, FGF18, FGFR1, FGFR1OP2, FHIP2A, FHIP2B, FHL5, FIBIN, FIGN, FILIP1L, FKBP10, FKBP14, FKBP7, FKBP9, FKRP, FLT3LG, FMNL3, FMO2, FMO4, FMOD, FN1, FNDC3A, FNDC3B, FNIP2, FOLR2, FOS, FOXC1, FOXC2, FOXL1, FOXO3, FOXP1, FOXP4, FOXS1, FPGS, FPGT, FPR3, FREM1, FRG1, FRK, FRMD4A, FRY, FRYL, FRZB, FSTL1, FSTL3, FTL, FUCA1, FXYD1, FXYD5, FYCO1, FZD1, FZD2, FZD4, FZD6, GAB1, GAB2, GABPB2, GABRR1, GABRR2, GADD45A, GADD45B, GADD45G, GAL3ST4, GALNT10, GALNT2, GANAB, GANC, GARRE1, GAS6, GASK1A, GASK1B, GATA4, GATA6, GBE1, GBP3, GDF6, GDF7, GDI2, GEM, GFPT1, GGT5, GINM1, GJA3, GJA4, GK5, GLG1, GLI2, GLIPR1, GLIS2, GLS, GLT8D2, GMCL1, GMDS, GMPPA, GNA12, GNAI2, GNB4, GNG10, GNG12, GNG5, GNG8, GNRH1, GOLGA3, GOLGA5, GOLGA8N, GOLGA8O, GOLGA8Q, GOLGA8R, GOLGB1, GOLIM4, GOLM2, GOLT1B, GORASP2, GPC6, GPN3, GPNMB, GPR135, GPR161, GPR176, GPR20, GPR21, GPR63, GPRC5C, GPX1, GPX7, GPX8, GRK5, GSN, GSTO1, GUCY1A1, GULP1, GXYLT2, GYPE, H2AJ, HAAO, HACD1, HACD4, HAPLN1, HAPLN3, HAPSTR1, HAVCR2, HCFC1R1, HDAC7, HEATR5A, HEBP1, HECTD2, HEG1, HEMK2, HES4, HEXA, HEXB, HEXIM1, HEY2, HEYL, HFE, HGF, HGSNAT, HIF3A, HIKESHI, HIP1, HK1, HLA-DMA, HLA-DPB1, HM13, HMCN1, HMG20B, HMGN4, HNMT, HNRNPDL, HOXB2, HPS3, HPS5, HRCT1, HRH1, HS1BP3, HS3ST2, HSD17B12, HSP90B1, HSPB1, HSPB2, HSPB6, HSPG2, HTR1B, HTR4, HTR7, HTRA1, HTRA2, HTRA3, HYCC1, HYI, IAH1, IBSP, ICMT, ID1, ID2, ID3, ID4, IER5L, IFFO1, IFI16, IFITM10, IFITM3, IFNAR1, IFRD1, IFT43, IFT52, IFT80, IFT81, IGF1, IGF1R, IGFBP2, IGFBP4, IGFBP5, IGFBP6, IGFBP7, IGFBPL1, IGSF9B, IL10, IL10RA, IL11RA, IL15, IL15RA, IL17RE, IL33, IL6ST, ILK, IMMP2L, IMPG2, INAFM1, INF2, INHBA, INMT, INO80E, INPP4B, INPP5A, INPP5B, INSIG2, INTS12, INTS3, IPO7, IPO8, IQGAP1, IRAG1, IRF2BP2, ISCU, ISLR, ISYNA1, ITGA1, ITGA10, ITGA11, ITGA3, ITGA5, ITGA7, ITGA8, ITGA9, ITGAV, ITGB1, ITGB3, ITGB5, ITGBL1, ITIH3, ITM2B, ITPR1, ITPRIPL2, IZUMO1R, JADE1, JAG1, JAK2, JAM3, JMJD8, JPH2, JRKL, JUNB, KALRN, KANK1, KANK2, KANSL1L, KAZALD1, KCNA5, KCNAB1, KCNE4, KCNK15, KCNK17, KCNK6, KCNMA1, KCNMB1, KCNQ4, KCNS3, KCNT2, KCTD10, KCTD15, KCTD20, KCTD9, KDELR1, KDELR2, KIAA1671, KIAA2013, KIF13A, KIF7, KIRREL1, KLF12, KLF15, KLF2, KLF6, KLF7, KLHL20, KLHL21, KLHL26, KLHL42, KMT5A, KRTCAP2, KXD1, L3HYPDH, L3MBTL3, LAIR1, LAMA2, LAMA5, LAMB2, LAMP1, LAPTM4A, LARP6, LASP1, LAT, LATS2, LBH, LCAT, LCLAT1, LCN10, LCN6, LDAF1, LDLRAD2, LENG1, LEPR, LEPROT, LGALS1, LGALS12, LGALS3BP, LGI2, LGMN, LGR4, LGR6, LHFPL2, LHFPL6, LHX9, LILRB4, LIMS1, LIMS2, LIMS3, LITAF, LMCD1, LMNA, LMOD1, LNP1, LOXL1, LOXL3, LPP, LRFN3, LRP1, LRP10, LRP5, LRPAP1, LRRC17, LRRC32, LRRC8A, LRRFIP1, LSM1, LTBP1, LTBP2, LTBP3, LTBP4, LUM, LURAP1L, LY96, LYSMD3, LYVE1, LZTR1, LZTS2, MACF1, MAF1, MAFK, MAML2, MAN1A1, MAN2B1, MAN2B2, MANBAL, MANEA, MANSC1, MAP1B, MAP3K3, MAP3K6, MAP3K7CL, MAP3K8, MAP9, MAPK1IP1L, MAPK7, MAPRE1, MAPRE2, MARCHF7, MARK1, MARVELD1, MAST4, MAT2A, MBD2, MBNL1, MBNL2, MBTPS1, MCAM, MCFD2, MCL1, MCRIP1, MCUB, MDP1, MED15, MED21, MED22, MED27, MED30, MED7, MEDAG, MEF2A, MEF2D, MEGF6, MEIS2, MERTK, METAP1D, METAP2, METRNL, METTL24, METTL25, METTL5, MFAP2, MFAP4, MFAP5, MFGE8, MFHAS1, MFSD1, MGAT1, MGP, MGST3, MIA3, MIB1, MICA, MICAL1, MICAL2, MIER1, MIF4GD, MINDY2, MINDY3, MINDY4, MIPOL1, MKX, MMADHC, MMP16, MMP23B, MMRN1, MMRN2, MN1, MNT, MOB2, MOB3C, MOCS1, MON2, MORC3, MORF4L1, MPDZ, MPG, MPP7, MPRIP, MPZL1, MR1, MRAP2, MRC2, MRGPRF, MRI1, MRPL32, MRPS6, MRTFA, MS4A4A, MS4A4E, MS4A6A, MS4A7, MSC, MSR1, MSRB3, MT1A, MTARC2, MTDH, MTHFD1L, MTHFD2, MTMR11, MTMR2, MTMR6, MTR, MTUS2, MUS81, MUSTN1, MXD4, MXI1, MXRA7, MXRA8, MYADM, MYBL1, MYDGF, MYEF2, MYH10, MYH11, MYH9, MYL12B, MYL6, MYL9, MYLIP, MYLK, MYO1C, MYO1D, MYO1E, MYO9B, MYOCD, MYOF, NAALADL2, NAB1, NADK, NAGA, NAGLU, NALCN, NAV1, NAV2, NBEAL1, NCKAP1, NCKAP5L, NCKIPSD, NCOA3, NDEL1, NDN, NDUFAF2, NEDD9, NEK7, NENF, NEO1, NET1, NEURL1B, NEURL2, NEXN, NFATC4, NFE2L2, NFIA, NFIB, NFYB, NGF, NIBAN1, NIPSNAP3A, NIPSNAP3B, NKD1, NKIRAS2, NMB, NMD3, NME2, NME3, NME4, NME7, NNMT, NOL3, NOTCH2, NOTCH3, NOX4, NPC2, NPFF, NPHP3, NPNT, NPR1, NPR2, NPTN, NR1H2, NR2F2, NR4A1, NRBP1, NRM, NSA2, NSMCE1, NSRP1, NT5DC1, NT5DC2, NTAN1, NTF3, NTN4, NTRK3, NUBP1, NUCB1, NUCB2, NUDT4, NUMBL, NUPR1, NUTF2, NXF1, NXNL2, NXPH3, NXT1, OCA2, ODC1, OGN, OLFML1, OLFML2B, OMD, OPN1SW, OR51E1, OR5K2, ORMDL2, OS9, OSBPL5, OSBPL9, OSMR, OSR1, OST4, OSTC, OSTM1, OVCH1, P2RX1, P2RY6, P3H1, P3H4, P4HA2, P4HA3, PABIR1, PABPC4L, PACS1, PACSIN2, PALLD, PAM, PANX1, PARD3B, PARM1, PARVA, PAWR, PBXIP1, PCBP1, PCDH10, PCDH7, PCED1B, PCGF5, PCNP, PCOLCE, PCOLCE2, PCSK5, PCSK7, PCYOX1, PDCD10, PDCD2, PDCD6IP, PDCL3, PDE1A, PDE3A, PDE4C, PDE5A, PDGFA, PDGFC, PDGFD, PDGFRA, PDGFRB, PDIA3, PDIA5, PDLIM1, PDLIM2, PDLIM3, PDLIM5, PDLIM7, PEAR1, PEF1, PELI2, PELO, PFDN5, PFN1, PGF, PGM2, PGR, PHACTR2, PHC2, PHC3, PHETA2, PHF10, PHF11, PHF19, PHLDB1, PHLDB2, PHTF2, PI16, PIAS1, PIAS3, PICALM, PID1, PIGB, PIGK, PIGT, PIK3C2A, PIK3CA, PIP4K2C, PITPNB, PITRM1, PIWIL4, PJA2, PKD2, PKDCC, PKIG, PLA2G2A, PLA2G4A, PLA2G5, PLA2R1, PLAC9, PLAGL1, PLAT, PLAU, PLBD2, PLCB3, PLCD1, PLCE1, PLCL1, PLCXD3, PLEC, PLEKHA3, PLEKHG2, PLEKHG3, PLEKHH3, PLEKHO1, PLK3, PLN, PLOD1, PLOD3, PLPBP, PLPP1, PLPP5, PLSCR1, PLSCR3, PLSCR4, PLTP, PLVAP, PLXDC2, PLXNA1, PLXNA2, PLXNB1, PLXND1, PM20D2, PMEPA1, PNO1, PNRC2, PODN, PODNL1, POFUT1, POFUT2, POFUT4, POGLUT1, POGLUT2, POGLUT3, POLD4, POLE4, POLK, POLR2C, POLR2K, POLR2M, POP5, POSTN, PPDPF, PPIB, PPIC, PPIP5K2, PPM1M, PPP1CB, PPP1R12A, PPP1R12B, PPP1R12C, PPP1R14A, PPP1R14B, PPP1R15A, PPP1R18, PPP1R3B, PPP1R3C, PPP2R5A, PPP3CC, PPT1, PRCP, PRDM11, PRDM16, PRDM6, PRELP, PRKAA1, PRKAG2, PRKD1, PRKD3, PRKG1, PRKRA, PRMT2, PRMT2IP, PROCR, PROS1, PRR16, PRRC1, PRRX1, PRRX2, PRSS23, PRSS35, PRSS36, PRSS53, PRUNE2, PRXL2C, PSAP, PSKH1, PSMA1, PSMB1, PSMB4, PSMD9, PSMG2, PTCHD4, PTEN, PTGIR, PTGIS, PTK2, PTMA, PTMS, PTPN12, PTPN14, PTPN21, PTPRG, PTPRK, PTPRO, PTPRS, PTTG1IP, PTTG2, PURA, PVR, PXDC1, PXDN, QRFP, QSOX1, RAB11FIP2, RAB13, RAB1A, RAB1B, RAB20, RAB21, RAB23, RAB27A, RAB31, RAB32, RAB33B, RAB34, RAB3GAP1, RAB5C, RAB8B, RABAC1, RABGAP1, RAI14, RALY, RAMP1, RANBP3L, RAP1A, RAP1B, RAP2A, RAPH1, RARA, RASAL2, RASGRP2, RASL11A, RASL11B, RASL12, RASSF1, RASSF3, RAVER2, RB1, RBL2, RBM20, RBM42, RBM43, RBMS1, RBMS3, RBMXL1, RBPMS, RCAN2, RCBTB2, RCL1, RCN1, RCN2, RCN3, RDH14, RDH5, RECQL, REEP3, RELA, REM1, RERG, RERGL, REXO2, RGS3, RGS5, RGS7BP, RHAG, RHBDF1, RHOA, RHOB, RHOC, RHOD, RHOQ, RILPL2, RIMKLB, RIPOR1, RIT1, RNASE4, RNASE6, RNASEH2C, RNASEL, RNF135, RNF152, RNF180, RNF181, RNF185, RNF216, RNF217, RNF24, RNF7, RNH1, ROCK1, ROCK2, ROMO1, ROR1, RPL15, RPL36AL, RPLP1, RPN2, RPS23, RPS27L, RPS6KC1, RRAS, RRP36, RSF1, RSL24D1, RSU1, RUSC1, RUSC2, RWDD1, RWDD2B, RXYLT1, RYK, S100A4, S100A6, S1PR3, SACS, SAMD9L, SAMHD1, SAP30, SAR1A, SBDS, SBSPON, SCARA3, SCARA5, SCARB2, SCARF2, SCMH1, SCPEP1, SDAD1, SDC2, SDF4, SDK1, SEC11A, SEC13, SEC22C, SEC23A, SEC24D, SEC31A, SEC61A1, SEC61B, SEC61G, SEC63, SEL1L, SELENOF, SELENOM, SELENOS, SELP, SEMA3C, SEMA3D, SEMA5B, SENP6, SEPTIN10, SEPTIN2, SEPTIN7, SERAC1, SERF2, SERINC3, SERPINB6, SERPINE1, SERPINF1, SERPING1, SERPINH1, SERTAD1, SERTAD2, SERTAD3, SERTAD4, SESN3, SESTD1, SETBP1, SETD1B, SETD7, SETMAR, SF3B4, SF3B6, SFRP2, SFXN3, SGCA, SGCB, SGCD, SGCE, SH2B3, SH3BGRL3, SH3RF3, SHC1, SHC4, SHISA3, SHISA5, SHROOM3, SIGLEC1, SIGLEC15, SIGMAR1, SIL1, SIVA1, SIX5, SKI, SKIL, SKP1, SLAIN2, SLAMF8, SLC12A4, SLC14A1, SLC15A3, SLC16A4, SLC20A2, SLC22A3, SLC24A3, SLC25A24, SLC25A32, SLC26A6, SLC27A3, SLC29A1, SLC2A4RG, SLC33A1, SLC38A10, SLC38A2, SLC39A1, SLC39A13, SLC41A2, SLC44A2, SLC4A2, SLC4A7, SLC66A3, SLC71A1, SLC71A2, SLC9A9, SLC9D1, SLCO2B1, SLCO3A1, SLFN11, SLIT3, SLMAP, SLX9, SMAD6, SMAD7, SMARCD3, SMARCE1, SMC4, SMCO3, SMIM12, SMIM14, SMIM7, SMNDC1, SMOC2, SMURF1, SNAI1, SNAP23, SNCG, SNF8, SNRPA, SNTB2, SNX18, SNX2, SNX21, SNX3, SNX33, SNX7, SNX9, SOAT2, SOCS4, SOCS5, SOD3, SON, SORBS1, SORBS2, SORBS3, SORT1, SOS1, SOST, SOX18, SP100, SPARC, SPARCL1, SPDYA, SPECC1, SPECC1L, SPEG, SPEN, SPHK1, SPINK13, SPNS1, SPOP, SPOPL, SPRED3, SPRY1, SPRY4, SPSB1, SPSB2, SRF, SRM, SRP14, SRPRA, SS18, SSB, SSBP2, SSBP3, SSPN, SSR1, ST3GAL1, ST6GAL1, ST6GAL2, ST6GALNAC4, ST6GALNAC5, ST6GALNAC6, ST7, STAB1, STAM2, STARD4, STAT3, STAT6, STAU1, STC1, STEAP4, STIMATE, STING1, STK3, STK38L, STMP1, STT3A, STT3B, STX2, STX7, STX8, STXBP4, SUGCT, SULF1, SUMF1, SUMF2, SUN2, SUSD1, SUSD2, SUSD5, SYDE1, SYF2, SYNPO, SYT12, SYTL2, SZRD1, TAF1A, TAF5L, TAGLN, TAGLN2, TANC1, TANGO2, TASOR2, TASP1, TAX1BP3, TBC1D1, TBC1D10A, TBC1D2B, TBX18, TBX2, TBX20, TBXA2R, TC2N, TCF7L1, TCF7L2, TCN2, TCP11L1, TCTA, TCTN3, TEAD2, TEAD3, TENT4B, TENT5A, TENT5B, TEP1, TERF1, TESK1, TEX2, TFEC, TFPI, TGFB1, TGFB1I1, TGFB2, TGFB3, TGFBR1, TGFBR2, TGM2, TGOLN2, THAP11, THBD, THBS2, THBS3, THOC5, THOC6, THRB, THSD7B, THUMPD2, TICAM2, TIMP2, TIMP3, TIMP4, TINAGL1, TINF2, TIPE3, TJP2, TLN1, TM2D1, TM4SF1, TM7SF3, TM9SF3, TMA16, TMBIM1, TMBIM4, TMED10, TMED2, TMED5, TMED7, TMEM106A, TMEM106C, TMEM109, TMEM130, TMEM135, TMEM14C, TMEM165, TMEM167A, TMEM181, TMEM200A, TMEM200B, TMEM204, TMEM214, TMEM218, TMEM230, TMEM237, TMEM242, TMEM248, TMEM255B, TMEM263, TMEM35B, TMEM39A, TMEM43, TMEM50A, TMEM51, TMEM59, TMEM87A, TMEM87B, TMTC1, TMX3, TNC, TNFRSF11B, TNFRSF12A, TNFRSF1A, TNFSF12, TNFSF8, TNIP2, TNRC18, TNS1, TNS2, TNS3, TOB2, TOR1A, TOR1AIP1, TP53I11, TPD52L2, TPGS1, TPH1, TPK1, TPM2, TPM4, TRABD2B, TRADD, TRAF1, TRAF5, TRAF6, TRAM2, TRANK1, TRAPPC1, TRDMT1, TREM2, TRIM38, TRIM4, TRIM47, TRIM5, TRIM8, TRIOBP, TRIP10, TRIP6, TRMT112, TRPC1, TRPC4, TRPV2, TSC22D1, TSPAN2, TSPAN31, TSR3, TTC14, TTC27, TTC28, TTLL7, TUBA1C, TUBB6, TULP3, TUSC1, TVP23B, TWSG1, TXNDC15, TXNDC16, TXNDC5, TXNDC9, TXNRD1, TYW3, UACA, UBA2, UBC, UBE2E2, UBE2F, UBE2G2, UBE2H, UBE2I, UBE2Q2, UBLCP1, UBP1, UBR1, UCP1, UFC1, UFL1, UFSP2, UGDH, UGGT1, UGGT2, UNC45A, UNC50, UNC5B, UNC5C, USP16, USP35, UTP14C, UTRN, VAMP3, VAMP4, VAMP5, VANGL1, VASH1, VASN, VASP, VCAM1, VCAN, VCL, VEGFB, VENTX, VGLL4, VIM, VIT, VKORC1, VMA22, VMO1, VMP1, VPS13A, VPS13B, VPS29, VPS37C, VSTM4, WARS2, WASF2, WASHC4, WASL, WBP1L, WDFY1, WDR1, WDR46, WDR5B, WFDC1, WFS1, WIPF1, WIZ, WNT9B, WSB1, WTIP, WWC2, WWP2, WWTR1, XPA, XRCC4, YAP1, YBX1, YIF1A, YPEL2, YPEL5, ZBED8, ZBTB1, ZBTB10, ZBTB16, ZBTB38, ZBTB40, ZBTB47, ZBTB8A, ZC3H10, ZC3H7A, ZCCHC10, ZCCHC2, ZEB1, ZFAND1, ZFC3H1, ZFHX3, ZFP36L2, ZFPL1, ZFPM2, ZFTA, ZFYVE21, ZHX3, ZMPSTE24, ZNF208, ZNF322, ZNF345, ZNF362, ZNF385D, ZNF438, ZNF469, ZNF512, ZNF532, ZNF559, ZNF580, ZNF618, ZNF639, ZNF641, ZNF660, ZNF70, ZNF703, ZNF704, ZNF774, ZNF784, ZNF846, ZNFX1, ZNRD2, ZRANB2, ZYX
Column: 41467_2020_20087_MOESM11_ESM.xlsx-Supplementary_Data_8B-FinucaneSEG_Artery_Coronary
Caption: S-LDSC. We determined that the non-coding annotations retained the bulk of the overall signals (**8**)  Supplementary Dataset 8

Paper: PMC7721881 (part 18 of 81)
